Paper: PMC10714197
Gene lists read by software from the paper's tables and supplementary files (Rummagene). Names were converted to human gene symbols, whatever the organism studied; row order is not kept.

Column: RA-013-D3RA03954D.nxml--Protein_PDB_ID
Caption: Additionally, we adopted the drug molecule's docking grid of other proteins, as shown in **Table 1**  Grid parameters for docking calculationsDRD3SARS-CoV-2 MproTTBK1EGFRS1PR1HTR1AAKT1
Genes (6): AKT1, DRD3, EGFR, HTR1A, S1PR1, TTBK1
